Gene lists read by software from the paper's tables and supplementary files (Rummagene). Names were converted to human gene symbols, whatever the organism studied; row order is not kept.

Genes (5): CYBB, CXCL10, CCR1, CD163, CD14
Column: 41598_2023_Article_31541.nxml--Gene
Caption: Cytoscape to plot the PPI network. These are presented in Fig. 5B–D and Table **6**  Core gene of CG and OPSIGLEC1LILRB2IGSF6MS4A6ACCL8

Genes (5): CCL8, LILRB2, SIGLEC1, IGSF6, MS4A6A
Column: 41598_2023_Article_31541.nxml--Gene_1
Caption: Cytoscape to plot the PPI network. These are presented in Fig. 5B–D and Table **6**  Core gene of CG and OPSIGLEC1LILRB2IGSF6MS4A6ACCL8

Genes (23): SCG5, SOD2, SNX29, TCF4, SLC2A6, RANBP17, SCNN1B, SIRPB2, RNF17, SLC37A2, SELE, SLC6A12, SCML4, S100A12, SELL, TMEM176B, TAC1, TFEC, PTAFR, RASSF4, SIGLEC1, TLR6, TNFAIP6
Column: 41598_2023_Article_31541.nxml--Gene_2
Caption: Cytoscape to plot the PPI network. These are presented in Fig. 5B–D and Table **6**  Core gene of CG and OPSIGLEC1LILRB2IGSF6MS4A6ACCL8

Paper: PMC10042850
